Paper: PMC6151890
Source: Rummagene, which extracts columns of genes from supplementary tables. Genes are given as human symbols even where the study used another organism, and not in the table's order.

Column: or-40-05-2637.nxml--Genes
Caption: used as the control gene. The primer pairs used for amplification are shown in **Table II**  Primer sequences for reverse transcription-quantitative polymerase chain reactionFAPIFI27LAMC2MMP1SPINK5ZNF662ACTB
Genes (7): ACTB FAP IFI27 LAMC2 MMP1 SPINK5 ZNF662
